Paper: PMC6047770
Gene lists read by software from the paper's tables and supplementary files (Rummagene). Names were converted to human gene symbols, whatever the organism studied; row order is not kept.

Column: pone.0200109.s003.csv--Abbreviation; pone.0200109.s002.csv--Abbreviation; pone.0200109.s001.csv--Abbreviation
Caption: found in Table 1 (approximative figures) and a detailed description of the categories in S1–**S3**  The Telegraph dataset.Overview of the topic categories.(CSV)  Click here for additional data file
Genes (8): C7, C9, C2, C5, C12orf57, C4A, C6, C3
